Gene lists read by software from the paper's tables and supplementary files (Rummagene). Names were converted to human gene symbols, whatever the organism studied; row order is not kept.

Genes (6): ADAMTS4 MMP3 ADAMTS5 MMP1 MMP13 MMP9
Column: 13018_2022_Article_2998.nxml--Gene
Caption: were homogenized using a Polytron homogenizer (KINEMATICA AG, Luzerne Strasse, Luzern, Switzerland). After centrifugation (**1**)  Sequences of primersADAMTS4RADAMTS5MMP1MMP3MMP9MMP13

Paper: PMC8848821
